Paper: PMC11000354
Gene lists read by software from the paper's tables and supplementary files (Rummagene). Names were converted to human gene symbols, whatever the organism studied; row order is not kept.

Column: 12987_2024_Article_533.nxml-Table_2-Target_gene
Genes (34): DKK3, AXIN2, CLDN3, CCND1, BSG, CLDN5, AXL, APCDD1, SFRP1, FGF20, NKD2, SFRP5, NRP1, CCL3, CCN4, CXCL3, CXCL10, DKK1, ACE2, ADGRA2, CLDN12, IL16, APCDD1L, FN1, SFRP4, MYC, CXCL2, NKD1, RECK, DKKL1, CLDN11, SFRP2, CCL5, GAPDH
